Paper: PMC8170114
Gene lists read by software from the paper's tables and supplementary files (Rummagene). Names were converted to human gene symbols, whatever the organism studied; row order is not kept.

Column: mmc2.xlsx-12_ALS_genes_in_exercise-Supplementary_Table_12_ALS-associated_genes_which_are_differentially_expressed_following_exercise
Genes (44): HNRNPA1 DAO SPG11 SQSTM1 TAF15 SOD1 GRN FUS OPTN MATR3 VPS54 PRPH VRK1 CYP27A1 TUBA4A TARDBP PFN1 NEK1 DCTN1 HNRNPA2B1 UBQLN2 ATXN2 FIG4 NEFH SETX CHMP2B SPAST EWSR1 CHCHD10 C9orf72 SPART SIGMAR1 ANXA11 VCP ANG ALS2 KIF5A GBA2 ARHGEF28 MAPT TBK1 VAPB SS18L1 ERBB4
